Paper: PMC7457069
Gene lists read by software from the paper's tables and supplementary files (Rummagene). Names were converted to human gene symbols, whatever the organism studied; row order is not kept.

Column: fgene-11-00892.nxml--Gene_symbol
Caption: the PubMed database. A total of 13 studies were identified describing 18 circRNA–miRNA interactions (**Table 3**)  PubMed literature review of circRNA–miRNA interactionsWISP1Smad4Septin 2TNFHOXB13ARv7AMOTL1SLC25A15LHX2
Genes (14): ABCA6, APOC3, BST1, C1S, CPA4, FMN2, FSIP1, GATC, GJC1, KCTD15, LRP1B, PDGFRA, STXBP6, TMEM65

Column: fgene-11-00892.nxml--Gene
Genes (6): AMOTL1, CCN4, HOXB13, LHX2, SLC25A15, TNF
